Paper: PMC8217514
Gene lists read by software from the paper's tables and supplementary files (Rummagene). Names were converted to human gene symbols, whatever the organism studied; row order is not kept.

Column: 41598_2021_92332_MOESM2_ESM.xlsx-Table_S5-SYMBOL
Caption: signal intensity. The purity of the sorted cell populations was about 98% (Supplementary Figure **S3**)  Supplementary Information 2
Genes (823): AARS2 AASDHPPT ABCG8 ABHD16A ACLY ACSM4 ACTB ACTR2 ACTR3 ADAMTS1 ADRM1 AGAP2 AGBL1 AHCYL1 AIFM1 AKT1S1 ALG1 ALG14 ALG2 ALG5 ALG8 ALKAL1 ALX1 AMACR AMBRA1 ANAPC11 ANKRD52 ANKS1A APBB1IP APOC2 APOC4 AQP10 ARF1 ARF6 ARHGAP4 ARHGEF1 ARHGEF6 ARL8B ARPC2 ARPC3 ARPC4 ARPC4-TTLL3 ARPC5 ASIC2 ASPN ATIC ATL2 ATMIN ATP1A3 ATP1B3 ATP5F1A ATP5F1B ATP5ME ATP5MF ATP5MG ATP5PB ATP5PD ATP5PO ATP6AP1 ATP6AP2 ATP6V0C ATP6V0E1 ATP6V1A ATP6V1B2 ATP6V1E1 ATP6V1F ATP6V1G1 ATP6V1H AZIN1 B3GALT5 B3GNT2 B3GNT5 B3GNT8 BAG6 BAP1 BAX BAZ1B BIRC5 BLMH BLOC1S1 BLOC1S2 BMP8B BORCS8 BRK1 BTBD1 BTF3 BTK C2orf66 CAB39 CANT1 CATSPER4 CBLL1 CCAR1 CCDC134 CCDC174 CCDC22 CCL13 CCL21 CCL28 CCL3 CCL4L2 CCL7 CCNJ CCT2 CCT3 CCT6A CCT8 CD5L CD81 CDC16 CDC26 CDC37 CDC40 CDC7 CDIPT CDK6 CDK9 CEACAM7 CEBPA CEP55 CEPT1 CERS2 CFAP298 CFL1 CHEK1 CHMP4B CHMP7 CHST5 CHST8 CIAO1 CKAP5 CLEC18B CNOT4 CNOT6L CNOT8 CNOT9 COA7 COASY COL11A2 COL14A1 COMMD4 COMMD5 COPG1 COQ6 COX17 CPPED1 CPSF3 CRADD CSHL1 CSK CTAGE4 CTHRC1 CTU1 CTU2 CWF19L2 CXCL14 CYC1 CYCS CYFIP1 DAGLA DAP3 DAXX DBF4 DBR1 DCP2 DCPS DDA1 DDI2 DDX1 DDX17 DDX28 DDX5 DEFA6 DEFB126 DEFB128 DEFB134 DGCR8 DHODH DHPS DHRS12 DHRSX DICER1 DKC1 DLST DMAP1 DMKN DMPK DMWD DNAH2 DNAJB11 DNAJC9 DNM1 DNM2 DOHH DOLK DOLPP1 DONSON DPAGT1 DPF2 DPH1 DPH2 DPH3 DPH5 DPH6 DPY19L2 DRG1 DTX1 DYRK1A EARS2 ECD ECT2L EDC4 EED EEF1G EFTUD2 EIF1AX EIF2B5 EIF3H EIF4ENIF1 EIF5A ELAC2 ELOB ELP1 ELP2 ELP3 ELP5 ELP6 ELSPBP1 EMC1 EMC3 EMC6 EMC7 EMSY ENO1 EPYC ESPL1 ETV5 EXOSC4 EZR FAM149A FARS2 FARSA FAT2 FBL FBXO11 FBXO27 FBXW7 FCER1G FCGR1A FDXR FECH FEN1 FERMT3 FGF12 FGF19 FITM1 FKBP3 FKBP8 FNDC3B FOXD4L4 FOXM1 FOXRED1 FPGS FUT4 FXN FXYD5 GABPB1 GANAB GATAD1 GATAD2A GCN1 GDF6 GDI2 GDPD1 GEMIN4 GEMIN6 GET4 GFM1 GFUS GIT2 GLRX5 GMDS GMPPB GNB1L GPAA1 GPI GPN2 GPR6 GRB2 GTF2A2 GTF2H2 GTPBP4 GTPBP6 GTPBP8 H2AC8 H3C6 HAUS4 HAX1 HCCS HDAC3 HEMK2 HGS HK2 HNRNPA2B1 HNRNPK HNRNPL HNRNPU HS6ST1 HS6ST3 HSD17B10 HSP90B1 HSPA5 HSPA8 HSPD1 HSPE1 HTRA4 IBA57 ICE1 ICMT IFNL1 IFNL4 IGFBP1 IL17RA IL36RN IL9R ILF3 ILK IMP3 INO80D INO80E INTS11 IQGAP1 IRF2BP1 IRF8 IRS2 ISG15 ITGA4 ITGB1 ITIH4 JADE2 KCNG4 KCNS1 KDSR KMT2D KRT18 KTI12 KXD1 LCE1E LCN1 LCP2 LENG9 LGI2 LIG1 LILRA6 LIMS1 LONP1 LRCH4 LRP3 LRR1 LRRK1 LRTOMT LSM2 LSM4 LSM6 LTBP4 LYN LYPD5 MAPKAP1 MATR3 MED13L MED14 MED17 MED19 MED22 MESD METTL1 MFGE8 MFN2 MGAM2 MINDY2 MIPEP MLST8 MNT MOB3A MOB3C MOB4 MOCS3 MOGS MORF4L1 MPI MRFAP1 MRPL10 MRPL11 MRPL13 MRPL15 MRPL16 MRPL17 MRPL19 MRPL20 MRPL21 MRPL23 MRPL28 MRPL33 MRPL34 MRPL37 MRPL39 MRPL4 MRPL40 MRPL41 MRPL43 MRPL45 MRPL46 MRPL47 MRPL52 MRPL53 MRPL57 MRPS10 MRPS11 MRPS14 MRPS16 MRPS18A MRPS18B MRPS24 MRPS25 MRPS27 MRPS34 MRPS35 MRPS6 MSN MSTO1 MTCH2 MTERF4 MTO1 MTOR MTPAP MTR MVD MYB MYL3 N4BP1 NAA50 NANS NARS2 NAT16 NAXE NBAS NCBP2 NCKAP1L NCOR1 NDUFA10 NDUFA2 NDUFA8 NDUFAF3 NDUFAF7 NDUFB6 NDUFS1 NDUFS2 NDUFS5 NDUFV1 NF1 NGRN NHLRC2 NMT1 NOP14 NR2C2AP NSMCE1 NSUN4 NT5C3B NT5DC1 NUBPL NUDT16 NUP133 OLR1 OSGEP OSTC OTX1 PAK2 PARS2 PATE1 PAXIP1 PCBP1 PCDHA13 PCID2 PDCL PDE4DIP PDPK1 PEPD PFN1 PGAM1 PGD PGGT1B PGK1 PGLYRP1 PGS1 PHACTR3 PHB1 PHB2 PHF12 PHF5A PHF6 PHIP PI4KB PIGM PIGO PIGV PIK3AP1 PIK3C3 PIK3R1 PISD PKM PLAGL2 PMM2 PMPCA PMVK PNPT1 POC1B-GALNT4 POLG POLG2 POLR2E POLR2G POLR2J3 POLR2L POP5 PPA2 PPCDC PPCS PPP1R11 PPP1R12A PPP1R8 PPP2R3A PPP4R2 PRELID3B PREX1 PRKD2 PRMT1 PRODH2 PRORP PSG8 PSG9 PSMA2 PSMA4 PSMA7 PSMB3 PSMC4 PSMC6 PSMD12 PSMF1 PSORS1C2 PTCD1 PTCD3 PTDSS1 PTMA PTPMT1 PUS1 PYROXD1 QKI QRSL1 RAB7A RAC1 RACK1 RAD1 RANBP3 RAP1GDS1 RASA3 RASAL3 RASGEF1C RBFA RBM39 RCC1 RCC1L RCE1 RGS19 RHEB RHOG RHPN2 RICTOR RING1 RMC1 RNASEH2A RNASEH2C RNF103-CHMP3 RNF148 ROMO1 RPL10A RPL11 RPL13 RPL14 RPL17 RPL18 RPL22 RPL23 RPL23A RPL27 RPL3 RPL34 RPL37 RPL5 RPL9 RPLP0 RPS10 RPS10-NUDT3 RPS14 RPS25 RPS28 RPS7 RPS8 RPTOR RPUSD4 RRM2 RSL24D1 RTN4IP1 RUMY2 RYBP SBDS SCAP SCGB2B2 SEC22B SEL1L SELENOP SEMA3E SEMG1 SETD1B SF1 SFPQ SGF29 SIAH1 SKAP2 SLC10A2 SLC17A5 SLC20A1 SLC22A23 SLC24A4 SLC25A23 SLC25A26 SLC25A31 SLC25A51 SLC2A1 SLC35A2 SLC35A3 SLC35B1 SLC35E1 SLC35E4 SLC38A4 SLC39A12 SLC39A9 SLC4A1AP SLC4A7 SLC6A13 SLC71A2 SLC7A5 SLC7A6OS SLC9A9 SLIT3 SMARCB1 SMARCC1 SMARCD2 SMC1A SMTNL2 SNRNP40 SNRPA1 SNRPE SNRPF SNRPG SOCS7 SOD2 SP9 SPAG11B SPCS2 SPCS3 SPDYE5 SPG21 SPI1 SPINT1 SPPL3 SRF SRRM5 SRSF2 SSBP1 SSC4D STAG2 STMP1 STN1 STOML2 STRIP1 STT3A SUDS3 SUGT1 SUPV3L1 SUZ12 SV2B SYK SYNJ2BP SYS1 SYVN1 TAB2 TADA1 TADA2B TADA3 TAF13 TAF6L TAFA3 TAMM41 TANGO6 TAPBP TARDBP TARS2 TASP1 TBKBP1 TBL1XR1 TELO2 TFAM TFDP1 TFRC TGDS TGS1 THAP11 THG1L TIMM10 TIMM13 TIMM29 TIMMDC1 TKT TLN1 TMC7 TMEM127 TMEM14B TMEM248 TMEM41B TOE1 TOLLIP TPI1 TPT1 TPX2 TRAIP TRIAP1 TRIM10 TRIM28 TRIM39 TRIM46 TRMT10C TRMT112 TRMT6 TRMT61A TRRAP TSFM TTC4 TTI1 TTI2 TUBB TUBG1 TUFM TWNK TXN UBA1 UBA3 UBAP1 UBAP2 UBE2G2 UBE2H UBE2N UBE2R2 UBE3D UBXN7 UCHL5 UCN UGCG UGT1A1 UGT2B17 UMPS UNC13A UROD USP15 USP9X USP9Y USPL1 UTP14A UTP4 UTY UXS1 VARS2 VASP VAV1 VMA21 VMA22 VPS11 VPS16 VPS18 VPS29 VPS33A VPS35 VPS39 VPS41 VXN WARS2 WASF2 WDFY3 WDR24 WDR33 WDR7 WFDC2 WFIKKN1 WNK1 WNT11 WNT16 XPO4 XPO5 XPR1 XRCC6 YAF2 YARS2 YBEY YEATS4 ZC3H14 ZDHHC20 ZDHHC5 ZEB2 ZFP64 ZMAT2 ZNF155 ZNF296 ZNF432 ZNF735 ZYX

Column: 41598_2021_92332_MOESM2_ESM.xlsx-Table_S6-SYMBOL
Caption: signal intensity. The purity of the sorted cell populations was about 98% (Supplementary Figure **S3**)  Supplementary Information 2
Genes (825): AARS2 AASDHPPT ABCG8 ABHD16A ACLY ACSM4 ACTB ACTR2 ACTR3 ADAMTS1 ADRM1 AGAP2 AGBL1 AHCYL1 AIFM1 AKT1S1 ALG1 ALG14 ALG2 ALG5 ALG8 ALKAL1 ALX1 AMACR AMBRA1 ANAPC11 ANKRD52 ANKS1A APBB1IP APOC2 APOC4 AQP10 ARF1 ARF6 ARHGAP4 ARHGEF1 ARHGEF6 ARL8B ARPC2 ARPC3 ARPC4 ARPC4-TTLL3 ARPC5 ASIC2 ASPN ATIC ATL2 ATMIN ATP1A3 ATP1B3 ATP5F1A ATP5F1B ATP5ME ATP5MF ATP5MG ATP5PB ATP5PD ATP5PO ATP6AP1 ATP6AP2 ATP6V0C ATP6V0E1 ATP6V1A ATP6V1B2 ATP6V1E1 ATP6V1F ATP6V1G1 ATP6V1H AZIN1 B3GALT5 B3GNT2 B3GNT5 B3GNT8 BAG6 BAP1 BAX BAZ1B BIRC5 BLMH BLOC1S1 BLOC1S2 BMP8B BORCS8 BRK1 BTBD1 BTF3 BTK C2orf66 CAB39 CANT1 CATSPER4 CBLL1 CCAR1 CCDC134 CCDC174 CCDC22 CCL13 CCL21 CCL28 CCL3 CCL4L2 CCL7 CCNJ CCT2 CCT3 CCT6A CCT8 CD5L CD81 CDC16 CDC26 CDC37 CDC40 CDC7 CDIPT CDK6 CDK9 CEACAM7 CEBPA CEP55 CEPT1 CERS2 CFAP298 CFL1 CHEK1 CHMP4B CHMP7 CHST5 CHST8 CIAO1 CKAP5 CLEC18B CNOT4 CNOT6L CNOT8 CNOT9 COA7 COASY COL11A2 COL14A1 COMMD4 COMMD5 COPG1 COQ6 COX17 CPPED1 CPSF3 CRADD CSHL1 CSK CTAGE4 CTHRC1 CTU1 CTU2 CWF19L2 CXCL14 CYC1 CYCS CYFIP1 DAGLA DAP3 DAXX DBF4 DBR1 DCP2 DCPS DDA1 DDI2 DDX1 DDX17 DDX28 DDX5 DEFA6 DEFB126 DEFB128 DEFB134 DGCR8 DHODH DHPS DHRS12 DHRSX DICER1 DKC1 DLST DMAP1 DMKN DMPK DMWD DNAH2 DNAJB11 DNAJC9 DNM1 DNM2 DOHH DOLK DOLPP1 DONSON DPAGT1 DPF2 DPH1 DPH2 DPH3 DPH5 DPH6 DPY19L2 DRG1 DTX1 DYRK1A EARS2 ECD ECT2L EDC4 EED EEF1G EFTUD2 EIF1AX EIF2B5 EIF3H EIF4ENIF1 EIF5A ELAC2 ELOB ELP1 ELP2 ELP3 ELP5 ELP6 ELSPBP1 EMC1 EMC3 EMC6 EMC7 EMSY ENO1 EPYC ESPL1 ETV5 EXOSC4 EZR FAM149A FARS2 FARSA FAT2 FBL FBXO11 FBXO27 FBXW7 FCER1G FCGR1A FDXR FECH FEN1 FERMT3 FGF12 FGF19 FITM1 FKBP3 FKBP8 FNDC3B FOXD4L4 FOXM1 FOXRED1 FPGS FUT4 FXN FXYD5 GABPB1 GANAB GATAD1 GATAD2A GCN1 GDF6 GDI2 GDPD1 GEMIN4 GEMIN6 GET4 GFM1 GFUS GIT2 GLRX5 GMDS GMPPB GNB1L GPAA1 GPI GPN2 GPR6 GRB2 GTF2A2 GTF2H2 GTPBP4 GTPBP6 GTPBP8 H2AC8 H3C6 HAUS4 HAX1 HCCS HDAC3 HEMK2 HGS HK2 HNRNPA2B1 HNRNPK HNRNPL HNRNPU HS6ST1 HS6ST3 HSD17B10 HSP90B1 HSPA5 HSPA8 HSPD1 HSPE1 HTRA4 IBA57 ICE1 ICMT IFNL1 IFNL4 IGFBP1 IL17RA IL36RN IL9R ILF3 ILK IMP3 INO80D INO80E INTS11 IQGAP1 IRF2BP1 IRF8 IRS2 ISG15 ITGA4 ITGB1 ITIH4 JADE2 KCNG4 KCNS1 KDSR KMT2D KRT18 KTI12 KXD1 LCE1E LCN1 LCP2 LENG9 LGI2 LIG1 LILRA6 LIMS1 LONP1 LRCH4 LRP3 LRR1 LRRK1 LRTOMT LSM2 LSM4 LSM6 LTBP4 LYN LYPD5 MAPKAP1 MATR3 MED13L MED14 MED17 MED19 MED22 MESD METTL1 MFGE8 MFN2 MGAM2 MINDY2 MIPEP MLST8 MNT MOB3A MOB3C MOB4 MOCS3 MOGS MORF4L1 MPI MRFAP1 MRPL10 MRPL11 MRPL13 MRPL15 MRPL16 MRPL17 MRPL19 MRPL20 MRPL21 MRPL23 MRPL28 MRPL33 MRPL34 MRPL37 MRPL39 MRPL4 MRPL40 MRPL41 MRPL43 MRPL45 MRPL46 MRPL47 MRPL52 MRPL53 MRPL57 MRPS10 MRPS11 MRPS14 MRPS16 MRPS18A MRPS18B MRPS24 MRPS25 MRPS27 MRPS34 MRPS35 MRPS6 MSN MSTO1 MTCH2 MTERF4 MTO1 MTOR MTPAP MTR MVD MYB MYL3 N4BP1 NAA50 NANS NARS2 NAT16 NAXE NBAS NCBP2 NCKAP1L NCOR1 NDUFA10 NDUFA2 NDUFA8 NDUFAF3 NDUFAF7 NDUFB6 NDUFS1 NDUFS2 NDUFS5 NDUFV1 NF1 NGRN NHLRC2 NMT1 NOP14 NR2C2AP NSMCE1 NSUN4 NT5C3B NT5DC1 NUBPL NUDT16 NUP133 OLR1 OSGEP OSTC OTX1 PAK2 PARS2 PATE1 PAXIP1 PCBP1 PCDHA13 PCID2 PDCL PDE4DIP PDPK1 PEPD PFN1 PGAM1 PGD PGGT1B PGK1 PGLYRP1 PGS1 PHACTR3 PHB1 PHB2 PHF12 PHF5A PHF6 PHIP PI4KB PIGM PIGO PIGV PIK3AP1 PIK3C3 PIK3R1 PISD PKM PLAGL2 PMM2 PMPCA PMVK PNPT1 POC1B-GALNT4 POLG POLG2 POLR2E POLR2G POLR2J3 POLR2L POP5 PPA2 PPCDC PPCS PPP1R11 PPP1R12A PPP1R8 PPP2R3A PPP4R2 PRELID3B PREX1 PRKD2 PRMT1 PRODH2 PRORP PSG8 PSG9 PSMA2 PSMA4 PSMA7 PSMB3 PSMC4 PSMC6 PSMD12 PSMF1 PSORS1C2 PTCD1 PTCD3 PTDSS1 PTMA PTPMT1 PUS1 PYROXD1 QKI QRSL1 RAB7A RAC1 RACK1 RAD1 RANBP3 RAP1GDS1 RASA3 RASAL3 RASGEF1C RBFA RBM39 RCC1 RCC1L RCE1 RGS19 RHEB RHOG RHPN2 RICTOR RING1 RMC1 RNASEH2A RNASEH2C RNF103-CHMP3 RNF148 ROMO1 RPL10A RPL11 RPL13 RPL14 RPL17 RPL18 RPL22 RPL23 RPL23A RPL27 RPL3 RPL34 RPL37 RPL5 RPL9 RPLP0 RPS10 RPS10-NUDT3 RPS14 RPS25 RPS28 RPS7 RPS8 RPTOR RPUSD4 RRM2 RSL24D1 RTN4IP1 RUMY2 RYBP SBDS SCAP SCGB2B2 SEC22B SEL1L SELENOP SEMA3E SEMG1 SEPTIN4 SEPTIN7 SETD1B SF1 SFPQ SGF29 SIAH1 SKAP2 SLC10A2 SLC17A5 SLC20A1 SLC22A23 SLC24A4 SLC25A23 SLC25A26 SLC25A31 SLC25A51 SLC2A1 SLC35A2 SLC35A3 SLC35B1 SLC35E1 SLC35E4 SLC38A4 SLC39A12 SLC39A9 SLC4A1AP SLC4A7 SLC6A13 SLC71A2 SLC7A5 SLC7A6OS SLC9A9 SLIT3 SMARCB1 SMARCC1 SMARCD2 SMC1A SMTNL2 SNRNP40 SNRPA1 SNRPE SNRPF SNRPG SOCS7 SOD2 SP9 SPAG11B SPCS2 SPCS3 SPDYE5 SPG21 SPI1 SPINT1 SPPL3 SRF SRRM5 SRSF2 SSBP1 SSC4D STAG2 STMP1 STN1 STOML2 STRIP1 STT3A SUDS3 SUGT1 SUPV3L1 SUZ12 SV2B SYK SYNJ2BP SYS1 SYVN1 TAB2 TADA1 TADA2B TADA3 TAF13 TAF6L TAFA3 TAMM41 TANGO6 TAPBP TARDBP TARS2 TASP1 TBKBP1 TBL1XR1 TELO2 TFAM TFDP1 TFRC TGDS TGS1 THAP11 THG1L TIMM10 TIMM13 TIMM29 TIMMDC1 TKT TLN1 TMC7 TMEM127 TMEM14B TMEM248 TMEM41B TOE1 TOLLIP TPI1 TPT1 TPX2 TRAIP TRIAP1 TRIM10 TRIM28 TRIM39 TRIM46 TRMT10C TRMT112 TRMT6 TRMT61A TRRAP TSFM TTC4 TTI1 TTI2 TUBB TUBG1 TUFM TWNK TXN UBA1 UBA3 UBAP1 UBAP2 UBE2G2 UBE2H UBE2N UBE2R2 UBE3D UBXN7 UCHL5 UCN UGCG UGT1A1 UGT2B17 UMPS UNC13A UROD USP15 USP9X USP9Y USPL1 UTP14A UTP4 UTY UXS1 VARS2 VASP VAV1 VMA21 VMA22 VPS11 VPS16 VPS18 VPS29 VPS33A VPS35 VPS39 VPS41 VXN WARS2 WASF2 WDFY3 WDR24 WDR33 WDR7 WFDC2 WFIKKN1 WNK1 WNT11 WNT16 XPO4 XPO5 XPR1 XRCC6 YAF2 YARS2 YBEY YEATS4 ZC3H14 ZDHHC20 ZDHHC5 ZEB2 ZFP64 ZMAT2 ZNF155 ZNF296 ZNF432 ZNF735 ZYX

Column: 41598_2021_92332_MOESM1_ESM.docx-0-Target_gene
Caption: editing, and their phenotypic properties. Among several clones showing homogenous Cas9-GFP induction (Supplementary Figure **S1a**)  Supplementary Information 1
Genes (14): ARPC4 B3GNT2 DHPS DOHH EIF5A PLK1 RAD21 SLC35A2 SLC35A3 SMC3 TIMELESS UGCG UXS1 WDHD1
